Paper: PMC5410342
Source: Rummagene, which extracts columns of genes from supplementary tables. Genes are given as human symbols even where the study used another organism, and not in the table's order.

Column: oncotarget-08-23760-s002.xlsx-Suppl_Table_S2-Supplementary_Table_S2_-_Gene_Set_and_Discovery_Screen
Caption: sets, we shuttled 108 genes including known tumor suppressors, oncogenes and randomly selected genes (**Supplementary Table 2**)
Genes (108): ABCA3, ACADM, ACAP1, ACCS, ACRBP, AHCYL1, ANAPC2, ARHGEF3, ASL, BBS2, BGN, BIRC5, BMPR1A, CACUL1, CAMKV, CAPG, CCND1, CD63, CDK15, CDK2, CDK4, CDKN1A, CIDEC, CRYAB, DCLK2, DDX10, DMAC1, DNASE1L3, DNM3, DUSP6, EGFL6, EMD, EPHA6, EPHA7, EVL, FAM135A, FASLG, FUNDC2, FYN, GNAS, GPNMB, GSN, HDLBP, HOXA3, IFI27, IL1A, IL1B, IL6, KEAP1, KPNA5, KRAS, MAPRE3, MARK3, METTL2A, MMP10, MMP2, MPC2, MYC, NEK10, NIM1K, NRAS, NUAK2, P2RX7, PCDHB15, PDLIM1, PKNOX1, PLEKHA8, PRKRA, PTEN, PUS7L, RB1, RIOK2, RNASET2, RPS6KA2, RPS6KL1, RSPH6A, RUNX1T1, SACK1A, SERPINB1, SLC25A31, SLC29A1, SMAD2, SMAD3, SMAD4, SMC6, SRARP, STARD8, STK32A, STK32B, STK40, STMN3, STYK1, TBCK, TEX14, TP53, TP53RK, ULK2, ULK3, ULK4, UQCRC2, VMP1, XIAP, YBX1, ZBTB20, ZBTB43, ZCCHC4, ZNF3, ZNF71

Column: oncotarget-08-23760-s002.xlsx-Suppl_Table_S3-Supplementary_Table_S3_-_Gene_Set_Validation_Screen
Caption: sets, we shuttled 108 genes including known tumor suppressors, oncogenes and randomly selected genes (**Supplementary Table 2**)
Genes (26): ACADM, ACCS, ANAPC2, CDK2, CDKN1A, DDX10, DUSP6, EGFL6, EMD, FUNDC2, HOXA3, KPNA5, MAPRE3, MARK3, MYC, NIM1K, PKNOX1, RB1, RIOK2, RPS6KA2, SACK1A, SMAD4, STARD8, STK32A, TP53, ZBTB20
